Paper: PMC7838662
Gene lists read by software from the paper's tables and supplementary files (Rummagene). Names were converted to human gene symbols, whatever the organism studied; row order is not kept.

Column: OR-24-215.nxml--Gene
Caption: triplicate. Glyceraldehyde-3-phosphate dehydrogenase (GAPDH) served as an internal reference. The primers are presented in **Table 1**  Primer Sequences for Real-Time PCRGAPDHPTENmTORRICTORCCND1FOXO1
Genes (5): CCND1 PTEN GAPDH FOXO1 RICTOR
